Gene lists read by software from the paper's tables and supplementary files (Rummagene). Names were converted to human gene symbols, whatever the organism studied; row order is not kept.

Genes (28): ITGB1, UMOD, ATP11A, AVPR2, TAC1, NPAT, RFXAP, LTB4R, ERF, MRPS12, HPR, OGFOD3, AKAP13, MYRF, SLC16A5, GPR107, B4GALT6, CR1, RAD51B, BICD2, PTAFR, E2F5, IL9R, FGF20, ZDHHC17, BGN, TNFRSF25, ITGB3
Column: fnagi-14-856628.nxml--Gene_name
Caption: of AD were obtained; a total of 32 DEGs were overlapping (Figure 1C and **Table 2**)  Differential expression genes (DEGs) in the brain hippocampus of incipient, moderate, and severe Alzheimer’s Disease (AD) in GSE1297CR1OGFOD3AKAP13MRPS12ZDHHC17ERFUMODITGB1GPR107PTGER4P2-CDK2AP2P2HPRRAD51BNPATFGF20RPL21P28PTAFRIL9RAVPR2LTB4RPMS2P9MYRFSLC16A5ATP11AITGB3BGNLOC389906TNFRSF25E2F5BICD2RFXAPTAC1B4GALT6

Paper: PMC9096237
